Paper: PMC6643152
Gene lists read by software from the paper's tables and supplementary files (Rummagene). Names were converted to human gene symbols, whatever the organism studied; row order is not kept.

Column: ijbsv15p1368s9.xlsx-Table_S9-Unnamed_1
Caption: Supplementary table s9  Click here for additional data file
Genes (29): MSI2 FZD3 ID3 SOSTDC1 WNT7B FZD10 ID2 RUNX1 DLX3 LTBP3 COL6A1 GREM1 FGF18 CTNNB1 HOXC13 FOXP1 FGF7 TMEFF1 FOXC1 LTBP2 FOXN1 AXIN2 LGR5 KDM6A SOX9 LEF1 ECM1 TCF3 BMP6
